Paper: PMC6532326
Gene lists read by software from the paper's tables and supplementary files (Rummagene). Names were converted to human gene symbols, whatever the organism studied; row order is not kept.

Column: ECAM2019-5801591.nxml--Gene
Caption: representing the key active ingredients (Figure 5) and 25 targets representing the key targets (**Table 2**)  The information about the 25 key targetsAKT1OPRM1MAPK8SLC6A4SLC6A2SLC6A3JUNMAPK14NOS3TNFABCC8FOSTUBB1MAPK1NFKB1BCL2KCNJ11PLAURELATP53BAXVEGFASTAT1FOXO1UBC
Genes (25): KCNJ11, BCL2, AKT1, TP53, RELA, FOS, SLC6A3, TNF, STAT1, UBC, BAX, FOXO1, MAPK1, TUBB1, MAPK8, OPRM1, MAPK14, PLAU, NOS3, JUN, NFKB1, SLC6A2, SLC6A4, VEGFA, ABCC8
